Paper: PMC10997334
Source: Rummagene, which extracts columns of genes from supplementary tables. Genes are given as human symbols even where the study used another organism, and not in the table's order.

Column: elife-89303-fig1-data1.xlsx-Sheet1-GENE; elife-89303-supp1.xlsx-Supplementary_File_1a-GENE
Genes (460): TKTL2, NABP1, CHD2, TELO2, FIGNL1, GABRA1, EXO1, POLN, RRM1, GRB2, SHLD2, MDM2, RNMT, INIP, PPP4R4, SERPINB12, DHX8, RCC1, PRIM1, AARS1, SETMAR, FAAP100, CDC25A, ALDH3B1, RNF138, TIMELESS, ERCC4, ALDH16A1, LTO1, CDC16, POLD1, SLC36A3, RFC1, PMS2, CXorf66, ALDH3A2, RFC2, RFC5, FANCG, CDK6, PNKP, PPP4R1, NDST4, PRSS37, PSMA7, RAD54B, WDR3, PDILT, SPEM1, RABGGTB, MORF4L1, MLH3, MMS22L, EXO5, FANCF, SMC6, POLQ, APEX1, RECQL5, POLL, SETDB1, TCEA1, PARG, TOPBP1, SMARCA4, PLA2G2F, PLRG1, C8B, DMC1, CCNH, BARD1, ATR, PARPBP, MSH5, SERPINA7, EME1, LIG1, MEP1A, LIG4, PALB2, BPIFB6, GPR50, BRCA1, GSX2, TREX2, DNTT, MCM2, DNA2, SPC24, OPN5, ASCC2, POLB, CETN2, ASCC3, BRCC3, RBBP8, MPLKIP, HTR5A, ATRIP, CDK2, FAN1, RAD50, NPM1, ALDH1A3, TBXT, DSPP, GLRA2, EIF6, BRIP1, RAD1, RPA1, NBN, APOBEC1, SMARCC1, POLG, PSMG3, MSH2, ALDH9A1, GTF2H1, FAAP20, CST9, UBQLN3, RD3, TONSL, SLX4, GEN1, KAT5, EIF2S1, WEE1, LIG3, RAX, HLTF, APEX2, HERC2, NHEJ1, FANCD2, CLK2, PRKDC, NTHL1, TP53, DCLRE1B, EXD2, RNASEL, APTX, PNPLA5, TTK, ALDH1A1, SPO11, CHEK1, MSH4, POLM, CPSF3, CUL4A, ERI2, ALDH2, RIF1, ERCC2, RRM2B, RDM1, PRPF19, PRIM2, ERCC8, FAAP24, CHEK2, RBX1, ALDH3B2, EME2, OGG1, ETAA1, UIMC1, DCLRE1A, ALDH7A1, NUDT1, RPL8, CLRN1, POLH, CDK4, CUL3, KMT2D, YWHAE, RS1, HSP90AA1, RMI2, PPP4R2, ALDH1A2, ERCC6L, POLI, NFATC2IP, BABAM1, ARCN1, ALDH1L1, CKAP5, ADH7, LAS1L, KCNK10, SWI5, TSSK1B, RAD18, DUT, SRSF2, NONO, UTS2R, MUTYH, NUDT15, BCAS2, ALDH8A1, PCNA, XRCC2, TYMS, RPA2, DDOST, RECQL4, DCLRE1C, HELB, CCT7, ALKBH3, GTF2H3, MSH6, FANCL, ALDH5A1, ZRANB3, MSH3, ATRX, LMNA, NUP133, ALDH3A1, TRIM28, XPC, POLR3C, CDK1, PLK1, SLC13A1, HUS1, EEPD1, RAD51, FEN1, H2AZ1, GTF2B, GTF2H5, RTEL1, CDC25C, DDB1, YWHAB, DNLZ, DHX15, PAXIP1, SFPQ, DDB2, BHLHE40, CDK7, HELQ, TIPIN, DGAT2L6, RPS5, TRIP4, NEIL3, PPP4C, XRCC5, SMC5, UVSSA, SCAI, PER1, MGMT, TOP3B, CHAF1A, ALKBH2, SF3B3, ERCC3, POLD2, NUDT18, POLR2B, RFWD3, LUC7L3, PARP3, POLA1, INO80, CHTF18, IMP3, XRCC6, POLE, NEIL2, TREX1, CDC25B, TOP2A, BMP15, SOX4, FANCB, MYC, SMUG1, RXFP3, TOP1, ALKBH1, RAD9A, RAD54L, TRPC7, RNF169, GFRAL, BABAM2, NSMCE2, RAD23A, PIF1, CLDN17, HMGB2, RAD9B, UBE2B, XRCC3, FBXW7, MBD4, SMARCAD1, XAB2, MMS19, ECD, TUBGCP2, SUV39H1, RNASEH2B, REV3L, MAD2L2, UBE2I, USP1, APLF, NOL6, FANCI, TPH2, RB1, INTS3, SFR1, BACH1, CCT2, POLE2, RRM2, RMI1, EZH2, DPAGT1, TP53BP1, MUS81, RNF168, RPA3, FANCA, ATP6V1A, ELOA, ALDH18A1, WDR43, BRCA2, TDG, FANCE, RECQL, WRNIP1, PARP4, RFC3, CDH4, RAD17, CUL5, ESR1, ELOB, UBE2T, CDC5L, WRN, NSMCE1, SEM1, GADD45A, FMR1NB, SMARCAL1, UNG, RAD23B, PHB2, PLK3, BLM, ERCC6, UBE2N, XRCC4, F13B, POLE3, TEX55, UBE2V2, POLR1C, XPA, DDX11, RAD51C, RNF17, KIF11, MCM5, KITLG, CYREN, NUDT16L1, POLK, PARP1, FIRRM, FANCM, RAD51B, RNF8, POLD4, ERCC5, GADD45G, IDH1, ZSWIM7, MPG, VCP, POLR2E, RPA4, UBE2A, ALDH1L2, ALDH6A1, BUD31, ERCC1, TDP1, MDC1, RNF212, RAD52, NSMCE3, TDP2, POLD3, H2AX, PMS1, NSMCE4A, MNAT1, ATM, ABRAXAS1, CDKN1A, FGF4, PAXX, RFC4, KRAS, PPP3R2, ERI3, PTEN, GTF2H4, CIAO2B, REV1, CDX4, ALDH1B1, MRE11, GPX6, POLE4, ENDOV, RNF4, DDX20, TOP3A, ASCC1, TOP2B, FANCC, NEIL1, PIN1, PARP2, NELFB, XRCC1, SPRTN, NABP2, MRPL40, SWSAP1, HES1, SHPRH, EID3, RAD51D, MLH1, YWHAG, AEN, HFM1, ALDH4A1, WDR48, KLK12
